Paper: PMC3688733
Source: Rummagene, which extracts columns of genes from supplementary tables. Genes are given as human symbols even where the study used another organism, and not in the table's order.

Column: pone.0066159.pdf-1-Symbol
Genes (5): SLCO4A1 SLCO1A2 SLCO1B1 SLCO2B1 SLCO3A1
